Paper: PMC11583685
Gene lists read by software from the paper's tables and supplementary files (Rummagene). Names were converted to human gene symbols, whatever the organism studied; row order is not kept.

Column: 12903_2024_5211_MOESM1_ESM.docx-0-Human
Genes (8): ACTA2 BGN COL1A1 DCN FN1 GAPDH POSTN TGM2
